Paper: PMC6094994
Gene lists read by software from the paper's tables and supplementary files (Rummagene). Names were converted to human gene symbols, whatever the organism studied; row order is not kept.

Column: fneur-09-00582.nxml--Gene
Caption: After annotations for all variants according to SnpEff database, a total of 4**1**  Rare or frequency-unavailable variants associated with MS patientsATG13PRB3CELA1CKAP4FAM155AKRTAP4-9NUMBLABCA12OR11H1TRIOBPC3orf49HLA-DQA2VPS13BMT-ND3MT-ND5
Genes (15): TRIOBP NUMBL CELA1 NALF1 OR11H1 HLA-DQA2 VPS13B ABCA12 C3orf49 PRB3 KRTAP4-9 MT-ND3 CKAP4 ATG13 MT-ND5
